Paper: PMC2676320
Gene lists read by software from the paper's tables and supplementary files (Rummagene). Names were converted to human gene symbols, whatever the organism studied; row order is not kept.

Column: CIN2009-864564.nxml--Unnamed_0
Caption: For sake of completeness, in **Table 2**  Results using the manual channels combining approach described in Section 2.2.2. Error rate, typical delay time, and bit-rate calculated on the basis of the testing session performed by each subject of group G1 and G2 using different data analysis window lengths. For each group, the average values across subject are presented (MEAN). A global results calculated on every subject from both control groups is also provided (G1 + G2)G1S12S13S14S15S16S17MEANG2S22S23S24
Genes (7): RPS23, RPS13, RPS15, RPS16, RPS24, PRB3, RPS17
